Paper: PMC12240862 (part 4 of 5)
Source: Rummagene, which extracts columns of genes from supplementary tables. Genes are given as human symbols even where the study used another organism, and not in the table's order.

Column: 41380_2025_2932_MOESM2_ESM.xlsx-Table_S31-Unnamed_1
Genes (1959): AAAS, AAGAB, AARS1, AARS2, ABCD4, ABCF2, ABHD1, ABHD14B, ABHD15, ABHD2, ABI2, ABRACL, ACAD8, ACBD4, ACLY, ACP2, ACSF3, ACTMAP, ACTN4, ACTR1A, ACTR1B, ACTR3C, ACTR6, ACYP1, ADAM11, ADAM12, ADAM15, ADAM29, ADAMTS6, ADAR, ADCY8, ADGRE3, ADPGK, ADSS2, AFAP1, AGAP3, AGBL5, AGFG1, AGGF1, AGTPBP1, AKAP1, AKAP10, AKAP12, AKT2, AKT3, ALAS1, ALDH1A2, ALDH2, ALDOA, ALG10B, ALG9, ALKBH2, ALS2, AMDHD2, AMHR2, AMIGO3, AMPD3, AMT, AMZ1, ANAPC13, ANAPC15, ANAPC5, ANKHD1, ANKHD1-EIF4EBP3, ANKRD11, ANKRD13B, ANKRD36, ANKRD42, ANKRD54, ANKRD9, ANKS1B, ANO4, ANO9, ANP32A, AOC2, AOC3, AOPEP, AP1B1, AP2S1, AP4B1, AP4S1, APAF1, APBB2, APBB3, APEH, APH1B, APOA5, APOBEC3C, APOC1, APOE, APOLD1, AREL1, ARF4, ARFGEF2, ARFRP1, ARGLU1, ARHGAP19, ARHGAP20, ARHGAP22, ARHGAP27, ARHGAP33, ARHGAP35, ARHGDIA, ARHGEF11, ARHGEF18, ARHGEF3, ARHGEF39, ARID3C, ARIH2, ARL16, ARL17A, ARL17B, ARL3, ARL4D, ARL6IP6, ARMC2, ARMC6, ARMH1, ARPC5, ARTN, ARVCF, AS3MT, ASAP1, ASB5, ASB8, ASCC3, ASF1B, ASIC3, ASPDH, ASPHD1, ASPSCR1, ASS1, ATF7, ATP5MC2, ATP5MJ, ATP5MK, ATRAID, ATRIP, ATXN2, ATXN2L, BACE2, BAG5, BAIAP2L2, BARHL2, BBS1, BCAN, BCAT1, BCAT2, BCKDHA, BCL2, BCL7C, BCO2, BET1L, BHLHE40, BHMT2, BICD1, BICRA, BIN3, BLMH, BLOC1S3, BLTP1, BLTP3B, BMI1, BNIP3L, BOLA2, BORCS5, BORCS7, BPI, BPTF, BRAP, BRCA1, BRME1, BRMS1, BSN, BST2, BTBD1, BTBD8, BTF3L4, BUD13, C10orf71, C10orf95, C11orf52, C15orf40, C16orf95, C17orf58, C18orf21, C18orf54, C19orf47, C19orf67, C1QL1, C1QTNF4, C1orf116, C1orf146, C1orf162, C1orf210, C1orf50, C22orf23, C2CD3, C2CD4D, C2orf69, C3orf62, C8orf58, CA14, CA9, CABLES2, CACNA2D2, CACNB2, CACNB3, CAD, CALCOCO1, CALHM1, CALHM2, CALHM3, CALM3, CALML4, CAMK4, CAMKV, CAMP, CAMTA1, CANX, CAPN12, CAPN15, CAPNS1, CAPS, CAPZA1, CARF, CASQ1, CASTOR1, CATSPER2, CATSPERE, CAVIN1, CAVIN3, CBX5, CBY3, CC2D1A, CCDC107, CCDC116, CCDC137, CCDC157, CCDC163, CCDC184, CCDC24, CCDC30, CCDC32, CCDC43, CCDC51, CCDC71, CCDC73, CCDC88C, CCDC89, CCDC9, CCDC90B, CCDC92, CCKBR, CCNDBP1, CCNF, CCNH, CCR8, CCS, CD14, CD248, CD2BP2, CD34, CD46, CD68, CD72, CDC20, CDC23, CDC25A, CDC25C, CDC42EP1, CDC7, CDCA2, CDH15, CDHR4, CDIPT, CDK10, CDK5, CDKN1B, CDKN2A, CDKN2C, CELA3A, CELSR3, CENPK, CENPW, CEP120, CEP170, CEP44, CEP57L1, CEP63, CEP68, CETN3, CFAP119, CFAP141, CFAP43, CFAP45, CFAP57, CFAP68, CGREF1, CHD3, CHD7, CHIC2, CHID1, CHMP1A, CHMP7, CHN2, CHP1, CHPF2, CHST12, CHTF18, CHTF8, CIAO2A, CIAO3, CIMAP1A, CIMIP2B, CIMIP7, CISH, CITED2, CKAP4, CKB, CKMT1A, CKMT1B, CLASRP, CLCF1, CLCN7, CLDN1, CLDN16, CLEC18A, CLEC18C, CLHC1, CLK1, CLN6, CLPTM1, CLTA, CNGA3, CNIH2, CNNM2, CNP, CNTD1, CNTN2, CNTNAP1, COA3, COA4, COA5, COA7, COA8, COG4, COG6, COL14A1, COL17A1, COL23A1, COL2A1, COMMD3, COMMD3-BMI1, COMT, COPA, COPB1, COPRS, CORO1C, CORO6, COX19, COX6B1, CPD, CPNE7, CPNE8, CPSF6, CPT2, CPVL, CR1L, CRB1, CRB2, CRB3, CREB1, CREB3, CREB3L4, CREBZF, CRHR1, CRLF1, CRTC1, CRYAB, CSAD, CSE1L, CSK, CSKMT, CSNK1E, CSNK1G1, CSNK1G3, CTF1, CTNNA1, CTNNBL1, CTSF, CTSW, CTTNBP2NL, CUEDC1, CUEDC2, CUX1, CWC27, CX3CR1, CXXC5, CYB561D2, CYB5B, CYP17A1, CYP20A1, CYRIB, CYSTM1, CZIB, DAAM1, DAAM2, DACT1, DACT3, DAG1, DAGLA, DALRD3, DAO, DAPK2, DARS1, DBF4B, DBNDD1, DCAF15, DCAF5, DCAF8, DCAKD, DCDC1, DCLRE1B, DCST1, DCST2, DCTN3, DDX17, DDX19B, DDX21, DDX27, DDX39A, DDX6, DEAF1, DEF8, DEGS2, DENND1B, DENND4B, DEPDC1B, DEPDC4, DEPDC5, DEPTOR, DGCR8, DGKQ, DGKZ, DHCR7, DHRS13, DHX34, DHX58, DHX8, DIMT1, DIPK1A, DIXDC1, DLG2, DLL3, DLST, DMAC2, DMC1, DMPK, DMRTA2, DMWD, DMXL1, DNA2, DNAAF19, DNAJC1, DNAJC11, DNAJC18, DNAJC24, DNAJC5G, DNAJC7, DND1, DNM1L, DOCK9, DPEP1, DPM3, DPP3, DPYSL2, DPYSL5, DRC4, DRC8, DRG1, DSCC1, DSTYK, DUS3L, DUSP16, DUSP18, DUSP26, DUSP8, DYNLL2, DYNLT5, DYRK3, E2F7, EBF1, EBF2, EBF3, EBNA1BP2, ECT2L, EDRF1, EEF1AKMT2, EEF1B2, EEF1G, EEF2, EFCAB13, EFCAB5, EFEMP2, EFNA1, EFNA3, EFNA4, EFNA5, EFNB2, EFTUD2, EGFR, EGR1, EHHADH, EID2, EID2B, EIF1B, EIF2B2, EIF2B4, EIF2D, EIF3J, EIF3K, EIF3L, EIF3M, EIF4EBP3, EIF4ENIF1, EIF4G3, EIF5, ELL, ELL3, ELOVL1, ELOVL3, ELOVL7, ELP2, EMC10, EMILIN1, EML1, EML2, EML6, ENO4, EOGT, EPB41L4A, EPHA3, EPHB1, EPHX4, EPS15, ERC1, ERCC6L2, ERCC8, ERH, ERICH4, ERMAP, ERP29, ESPL1, ESS2, ETFBKMT, ETFDH, ETNK1, ETV2, EVI5, EXD1, EXOG, EXOSC2, EXOSC4, EXOSC6, FADS1, FADS2, FADS3, FAF1, FAM117B, FAM168A, FAM171A2, FAM180B, FAM187A, FAM216A, FAM221B, FAM43A, FAM53B, FAM78A, FAM89B, FANCA, FANCC, FANCG, FAR1, FARP1, FASTK, FASTKD2, FBRS, FBXL15, FBXL19, FBXO22, FBXO46, FBXO7, FBXO8, FCER2, FCF1, FCHO1, FDXACB1, FEM1B, FEN1, FGD4, FGF9, FHL5, FIP1L1, FIS1, FKBP10, FKBP8, FKRP, FLAD1, FLNB, FMNL1, FMNL2, FMOD, FNBP4, FNIP2, FOLR3, FOS, FOSB, FOXA3, FOXJ3, FOXN4, FOXO1, FOXO3, FOXP1, FOXP2, FRAT1, FRAT2, FREY1, FRMD4B, FRMD5, FSCN2, FSHR, FTCDNL1, FTL, FUBP3, FUT2, FUT5, FUT9, FXR2, FXYD1, FYN, FZD2, G6PC3, GAL3ST1, GALR3, GALT, GAP43, GAS2L1, GAS2L3, GAST, GBA1, GBA2, GBF1, GBX1, GCA, GCAT, GDF15, GDPD3, GFAP, GFI1, GGA1, GHDC, GIMAP8, GINM1, GIPR, GIT1, GJC1, GKAP1, GLMN, GLRA3, GMFG, GMNC, GMPPB, GNA12, GNAI2, GNAT1, GNG8, GNGT2, GOLGA6L9, GOLM2, GOSR1, GPAA1, GPATCH11, GPATCH4, GPC5, GPN3, GPR18, GPR19, GPR21, GPR4, GPR63, GPR84, GPT, GPX1, GRINA, GRIP1, GRK2, GRM5, GRN, GSC2, GSTO1, GSTO2, GSX2, GTF3C2, GTF3C6, GTPBP1, GYS1, H1-0, HABP4, HAP1, HARS1, HARS2, HAUS8, HAX1, HBEGF, HBQ1, HCRT, HCST, HDAC9, HDDC2, HDGF, HEATR1, HECA, HECTD4, HELQ, HEMK1, HERC1, HERC4, HEXIM2, HEY2, HGS, HIGD1B, HINT2, HINT3, HIPK1, HIRIP3, HNF4G, HNRNPA0, HNRNPA1, HNRNPH1, HNRNPK, HOMER1, HOXC4, HP1BP3, HPS6, HRCT1, HSD17B14, HSD17B3, HSPB2, HSPB6, HSPB9, HTR1A, HYAL1, HYAL2, HYAL3, HYI, HYPK, ICA1L, ID4, IDNK, IER2, IFI35, IFRD2, IFT22, IFT38, IGF1R, IGFBP2, IGFBP5, IGFBP6, IGFL4, IGFLR1, IGIP, IGSF3, IGSF8, IGSF9B, IHO1, IK, IKBIP, IL17C, IL17RD, IL1RAP, IL20RA, IL20RB, INA, INAFM1, INKA1, INO80E, INPP5J, INSR, INTS3, IP6K1, IP6K2, IPO11, IQCH, IQGAP3, IRF2BP1, ISCA2, ISCU, ISG20L2, ISOC1, ISYNA1, ITGA11, ITGB7, IVD, JAG1, JAK1, JAM3, JPH1, JTB, KANSL1, KAT2A, KATNA1, KBTBD4, KCNAB1, KCNH4, KCNH7, KCNJ10, KCNJ9, KCNN1, KCNN3, KCNS1, KCTD18, KCTD9, KDM2A, KDM2B, KDM3B, KDM4A, KDM4B, KHK, KIAA0825, KIAA1614, KIAA1755, KIF17, KIF18B, KIF22, KIF26A, KIF27, KIF2A, KIF6, KIFBP, KIRREL2, KLC1, KLF3, KLF7, KLHDC8B, KLHL10, KLHL11, KLHL24, KMT2B, KNTC1, KPNA2, KPNB1, KRABD3, KREMEN1, KRT86, KRTAP5-3, KRTAP5-4, KRTAP5-5, KRTAP9-9, KRTCAP2, KSR2, KTI12, KXD1, KY, L3HYPDH, LAMB2, LAMC1, LAMC2, LATS1, LAYN, LCMT1, LCMT2, LDB1, LEKR1, LENEP, LGALS7, LGALS8, LGALS9B, LGALSL, LHPP, LHX2, LHX9, LIF, LIMK2, LIN37, LINGO4, LKAAEAR1, LMF1, LMNA, LNX1, LOXL2, LPAR1, LRFN4, LRP11, LRP6, LRRC25, LRRC37A, LRRC37A2, LRRC37A3, LRRC61, LRRC71, LRRN2, LRRTM2, LSMEM2, LTAP1, LTBP1, LTBP2, LTO1, LUC7L, LURAP1L, LYZ, LZTR1, MAD1L1, MADD, MAF1, MAFF, MAGI3, MAGOH, MAK16, MAML1, MAMSTR, MAN2A1, MAN2C1, MANF, MANSC1, MAP1A, MAP2K5, MAP2K7, MAP3K10, MAP3K12, MAP3K13, MAP4K1, MAP6D1, MAPDA, MAPK3, MAPK8IP1, MAPK9, MAPKAPK3, MAPKAPK5, MAPRE2, MAPRE3, MAPT, MARCKS, MARK3, MAST1, MAST2, MAST4, MATR3, MAZ, MBLAC2, MBNL2, MC1R, MCF2L, MDGA1, MDH1, MDH1B, MDM4, MED24, MED29, MED8, MEIOC, MEIS3, METRN, METTL25B, MFAP1, MGAT4A, MGAT4B, MGMT, MICAL1, MICALL1, MICU2, MIEF1, MIEF2, MINDY2, MITD1, MKKS, MKLN1, MLH3, MLLT1, MLLT10, MLST8, MLXIP, MMACHC, MOBP, MON1A, MORN3, MOV10, MPDU1, MPDZ, MPHOSPH9, MPI, MPL, MPPED1, MPV17, MPV17L2, MRI1, MRM2, MRNIP, MRPL28, MRPL30, MRPL34, MRPL48, MRPL9, MRPS12, MRPS18C, MRPS23, MSH2, MSH6, MSL2, MST1, MST1R, MSTO1, MTA2, MTAP, MTCH2, MTFP1, MTIF2, MTMR3, MTRF1, MTRFR, MUC1, MUC3A, MUSK, MVB12A, MVP, MYBPC2, MYBPC3, MYG1, MYL11, MYL4, MYPOP, MYRF, MYRIP, MZB1, NAA25, NAA35, NAA38, NADSYN1, NANOS2, NATD1, NAV2, NAXE, NBEAL1, NBR1, NCAM1, NCAN, NCEH1, NCK1, NCKAP5, NCKIPSD, NCOA3, NCOA7, NCOR2, NCSTN, NDUFA11, NDUFA2, NDUFAF2, NDUFAF3, NDUFB10, NDUFB7, NDUFS1, NDUFS3, NDUFV1, NEBL, NEDD4, NEK9, NELL2, NEURL1, NF2, NFASC, NFAT5, NFATC2IP, NFKBID, NHLRC4, NICN1, NINJ1, NIPSNAP1, NKAPD1, NKIRAS2, NKX3-1, NLN, NMB, NME4, NME6, NMNAT2, NMT1, NNAT, NOB1, NOL12, NPAS1, NPAS3, NPAS4, NPC2, NPEPPS, NPFF, NPHS1, NPIPB11, NPLOC4, NPR2, NPRL2, NPTXR, NQO1, NR1H3, NR2F6, NR4A1, NRBP1, NRBP2, NRDC, NREP, NRG2, NSF, NSRP1, NSUN4, NT5C2, NT5C3B, NTN5, NUAK1, NUAK2, NUBP2, NUDT1, NUFIP2, NUP160, NUP43, NUPR1, NXPH3, OASL, OAZ3, OIP5, OPA3, OPRL1, OR13J1, ORAI1, OSBP2, OSBPL8, OSBPL9, OSM, OST4, OSTC, OSTN, OTP, OTX1, OXLD1, P2RX4, P3H2, P3H4, P4HA3, P4HTM, PAAF1, PACS1, PAF1, PAFAH1B2, PAIP2, PAK4, PAPPA2, PARD6B, PARP10, PATZ1, PAWR, PAX5, PBOV1, PC, PCCB, PCDHA1, PCDHA10, PCDHA11, PCDHA12, PCDHA13, PCDHA2, PCDHA3, PCDHA4, PCDHA5, PCDHA6, PCDHA7, PCDHA8, PCDHA9, PCDHAC1, PCDHAC2, PCDHB10, PCDHB16, PCDHGA11, PCDHGA12, PCDHGB1, PCDHGB7, PCDHGC4, PCDHGC5, PCGF6, PCIF1, PCMT1, PDCD11, PDCD7, PDCL, PDE12, PDE6G, PDE8A, PDE8B, PDGFA, PDGFRA, PDHA2, PDIA3, PDPR, PDXP, PDZD7, PEA15, PEAR1, PEBP1, PEDS1, PEDS1-UBE2V1, PELI1, PER3, PES1, PEX11G, PEX16, PEX19, PEX2, PFDN1, PFDN5, PFKFB2, PFKFB4, PGA5, PGAP6, PGF, PGLYRP1, PGPEP1, PHF21A, PHKG2, PHOSPHO1, PI4KA, PI4KB, PICK1, PIEZO1, PIGH, PIH1D2, PIK3C2B, PIK3IP1, PIP5K1A, PISD, PITPNB, PITX3, PKDCC, PKHD1, PLA2G4F, PLA2G6, PLCD3, PLCH2, PLD1, PLD3, PLEC, PLEKHB1, PLEKHG1, PLEKHM1, PLOD3, PLPP7, PLXNA2, PLXNB1, PM20D1, PNMA2, PNPLA5, PODNL1, POFUT3, POGZ, POLI, POLR2F, POLR3K, POMGNT1, POMT1, POP5, PPARGC1A, PPCDC, PPCS, PPIH, PPIL2, PPIL4, PPIL6, PPIP5K1, PPM1F, PPM1M, PPME1, PPP1CC, PPP1R13B, PPP1R15B, PPP1R16A, PPP1R21, PPP2R1B, PPP2R3A, PPP4C, PPP4R3A, PPRC1, PPWD1, PRCC, PRDM12, PRDM16, PRDM5, PRDM6, PREB, PREX1, PRKACA, PRKAR2A, PRKD2, PRMT2IP, PRMT3, PROB1, PROK2, PROSER3, PRPF40A, PRR14, PRR15, PRRG4, PSEN1, PSMB4, PSMC4, PSMD13, PSMD14, PSMD9, PTCH1, PTGES3L, PTGES3L-AARSD1, PTGR1, PTGR3, PTPN1, PTPN23, PTPRF, PTPRJ, PTPRK, PTPRS, PUF60, PURA, PYGB, PYGO2, QNG1, QPCTL, QRICH1, QSER1, QTMAN, R3HCC1, RAB13, RAB4B, RAB5C, RAB6A, RAB8B, RABGAP1, RAD54L2, RAD9A, RAET1G, RANBP1, RAP1B, RAP1GAP, RAPGEF2, RAPSN, RARA, RASAL1, RASIP1, RASSF1, RAVER2, RBBP5, RBBP6, RBM15B, RBM42, RBM4B, RBM5, RBM6, RC3H2, RCE1, REEP2, RELN, REPIN1, REPS1, RESF1, REX1BD, RFC5, RFLNA, RFX2, RFX3, RFX5, RGP1, RGS19, RHBDD3, RHBDF1, RHEB, RHOA, RHOBTB2, RHOC, RIC8A, RIC8B, RIIAD1, RIN1, RLBP1, RMDN3, RMI1, RND2, RNF111, RNF114, RNF123, RNF130, RNF151, RNF180, RNF185, RNF215, RNF217, RNF220, RNF34, RNF40, RNFT1, RNH1, ROBO2, ROBO3, ROBO4, RPAP2, RPAP3, RPEL1, RPL13, RPL14, RPL18, RPL29, RPL37A, RPL5, RPL6, RPRD1B, RPS12, RPS17, RPS2, RPS21, RPS6KB1, RPS6KL1, RPSA, RPUSD1, RRAS, RRAS2, RRM2, RRP12, RSPH3, RSRC2, RTBDN, RTCB, RTN1, RTN4, RTN4R, RUFY1, RUNDC1, RUNDC3A, RUNX2, RUVBL2, S100A10, S100A2, SACS, SALL1, SAMD4B, SART3, SATB2, SAXO2, SAXO6, SBSN, SCAF1, SCAMP1, SCAMP2, SCAMP5, SCFD1, SCFD2, SCGB1C1, SCGB1D4, SCN11A, SCNM1, SCPEP1, SCRN2, SCT, SDCCAG8, SDF2L1, SDHAF1, SDK1, SEC14L2, SEC14L3, SEC14L6, SEC61G, SELENOM, SEMA3A, SEMA3D, SEMA3F, SEMA6A, SEPHS2, SERF2, SERINC4, SERINC5, SERTAD2, SESN1, SETMAR, SEZ6, SEZ6L2, SF3B2, SF3B3, SFI1, SFR1, SFXN2, SFXN3, SGCB, SGCG, SGIP1, SGTB, SH2B2, SH3BP1, SH3PXD2A, SH3RF3, SHBG, SHCBP1L, SHISA5, SHLD3, SHTN1, SIDT2, SIK2, SIK3, SIL1, SIN3B, SINHCAF, SIRT1, SIRT3, SIRT4, SIT1, SIX3, SIX5, SKIDA1, SKOR1, SLA, SLC13A3, SLC16A1, SLC16A8, SLC17A8, SLC18B1, SLC19A3, SLC1A5, SLC23A1, SLC25A1, SLC25A20, SLC25A23, SLC25A3, SLC25A38, SLC25A39, SLC25A41, SLC26A1, SLC26A6, SLC27A1, SLC27A6, SLC28A3, SLC2A1, SLC2A10, SLC30A3, SLC33A2, SLC35A4, SLC35E4, SLC35G2, SLC39A1, SLC39A13, SLC39A6, SLC39A8, SLC39A9, SLC41A1, SLC45A1, SLC4A2, SLC4A9, SLC50A1, SLC5A11, SLC5A6, SLC61A1, SLC68A1, SLC6A4, SLC8A1, SLC8A2, SLF1, SLIT1, SLK, SLMAP, SLX1B, SLX4IP, SMAD3, SMARCAL1, SMARCD3, SMPD2, SMUG1, SMURF2, SNAP25, SNRNP25, SNRPA, SNRPD2, SNUPN, SNX1, SNX13, SNX17, SNX27, SOAT2, SOD3, SOWAHC, SOX10, SOX15, SOX8, SP1, SP7, SPAG6, SPAG8, SPATA13, SPATA18, SPATA24, SPATA2L, SPATA32, SPATA33, SPATA4, SPATC1, SPATS2L, SPCS3, SPECC1, SPESP1, SPG21, SPG7, SPHK2, SPI1, SPIRE2, SPMIP2, SPNS1, SPOP, SPPL2C, SPRY2, SPRYD3, SPTBN1, SPTBN5, SRA1, SRCAP, SREBF1, SREK1IP1, SRP19, SRSF1, SSBP4, SSH1, SSH2, SSH3, SSR3, ST3GAL3, ST7L, STAG1, STARD4, STARD6, STARD9, STAT5B, STAU1, STC1, STH, STK24, STK4, STN1, STOML2, STON1, STON1-GTF2A1L, STOX1, STPG2, STRC, STRN, STRN3, STRN4, STX10, SUDS3, SUFU, SUGP2, SULF2, SUMF1, SUPT3H, SVBP, SVOP, SYMPK, SYNGR1, SYNM, SYT4, SZT2, TAB1, TAF2, TAF7, TAFA3, TAGAP, TAGLN, TAOK2, TAOK3, TARBP2, TBC1D10A, TBC1D10B, TBC1D9B, TBKBP1, TBR1, TBX6, TCF25, TCP11L2, TCTA, TDRD9, TDRKH, TESK1, TET1, TGM5, TGM7, THAP3, THBS3, THOC5, THRA, THSD7B, THYN1, TIE1, TIPE2, TLCD3B, TLN1, TLR10, TLR9, TM9SF2, TMA7, TMBIM4, TMCC2, TMCO6, TMED10, TMED6, TMEM101, TMEM106A, TMEM106C, TMEM115, TMEM116, TMEM120B, TMEM125, TMEM135, TMEM147, TMEM151A, TMEM160, TMEM161B, TMEM167A, TMEM179, TMEM184A, TMEM184B, TMEM214, TMEM220, TMEM25, TMEM258, TMEM263, TMEM53, TMEM59L, TMEM62, TMEM81, TMEM89, TMEM8B, TMIGD1, TMPRSS5, TMPRSS6, TMTC4, TMUB1, TNFRSF10A, TNFRSF19, TNFSF9, TNIK, TNRC6A, TNS2, TOMM20L, TOMM34, TOMM40, TP53, TP53BP1, TP53I13, TP53RK, TPD52L1, TPM1, TPM2, TPM3, TRAFD1, TRAIP, TRAPPC13, TRAPPC4, TRAPPC6A, TREH, TREX1, TRIM23, TRIM33, TRIM46, TRIM54, TRIM8, TRIOBP, TRMT11, TRMT2A, TSACC, TSLP, TTBK2, TTC21A, TTC24, TTC39A, TTI1, TTI2, TTYH3, TUBB3, TUBD1, TUBGCP4, TUFT1, TULP4, TUSC2, TWF2, TXLNB, TXNDC12, TXNL1, TXNRD2, TYROBP, TYRP1, TYW5, U2AF1L4, UBA52, UBA7, UBAC2, UBAP2L, UBE2D2, UBE2L3, UBE2V1, UBE4A, UBQLN1, UBTF, UBXN1, UCHL1, UCN2, UCP2, UFL1, UGP2, ULBP1, ULBP2, ULBP3, ULK3, UMPS, UNC119B, UNC13B, UNC50, UNC5C, UNC5D, UNG, UPF1, UPK1A, UQCC3, UQCRC1, USF1, USF2, USP19, USP22, USP3, USP4, USP46, UTP4, VAMP3, VAT1, VCAN, VCP, VEZF1, VMAC, VNN1, VNN2, VPS18, VPS4B, VPS54, VPS8, VPS9D1, VRK2, VRTN, VSIG10, VSTM2L, WBP1L, WDFY3, WDPCP, WDR12, WDR55, WDR6, WDR7, WDR73, WDR76, WDR86, WDR97, WFIKKN1, WNT2B, WNT3, WNT7A, WNT9B, WSB2, WSCD2, WT1, WWP2, XIRP1, XRCC3, XRCC4, YARS2, YDJC, YEATS4, YIF1A, YJU2B, YLPM1, YOD1, YWHAH, YY1, ZAP70, ZBED3, ZBED6, ZBTB16, ZBTB18, ZBTB26, ZBTB32, ZBTB5, ZBTB6, ZC2HC1C, ZC3H11A, ZC3H12D, ZC3H3, ZCCHC7, ZDBF2, ZDHHC24, ZFHX4, ZFP2, ZFYVE21, ZFYVE26, ZGPAT, ZHX2, ZKSCAN2, ZMAT2, ZMYND10, ZMYND12, ZMYND8, ZNF19, ZNF236, ZNF24, ZNF276, ZNF333, ZNF354A, ZNF358, ZNF385C, ZNF396, ZNF397, ZNF474, ZNF48, ZNF483, ZNF589, ZNF608, ZNF623, ZNF629, ZNF644, ZNF646, ZNF652, ZNF664, ZNF668, ZNF688, ZNF691, ZNF707, ZNF740, ZNF771, ZNF775, ZNF778, ZNF780A, ZNF780B, ZNF783, ZNF785, ZNF862, ZNF879, ZNFX1, ZNHIT1, ZNRD2, ZNRF3, ZPR1, ZSCAN2, ZSCAN29, ZSWIM4, ZSWIM6, ZXDC, ZYG11B

Column: 41380_2025_2932_MOESM2_ESM.xlsx-Table_S32-Supplementary_Table_32_Genes_mapped_to_candidate_SNPs_within_genomic_loci_for_mean_diffusivity_MD_conditioned_on_depression
Genes (1604): AAAS, AAGAB, AAMP, AARS2, ABCB10, ABCD4, ABHD12, ABHD15, ABHD2, ABITRAM, ACBD4, ACO2, ACOX1, ACP2, ACP5, ACSF3, ACSL6, ACTR1A, ACTR1B, ACTR2, ACYP1, ADAM11, ADAM15, ADAMTS6, ADAMTS7, ADAMTSL1, ADAR, ADCY3, ADCY8, ADD1, ADM, ADPRS, ADSS2, AFAP1, AFF4, AGBL2, AGBL3, AGTPBP1, AIDA, AKAP1, AKAP12, AKAP6, AKR1B1, AKT3, ALDH1A2, ALDOA, ALG9, ALKBH5, ALS2, AMDHD2, AMIGO3, AMPD3, AMT, AMZ1, ANAPC5, ANK3, ANKHD1, ANKHD1-EIF4EBP3, ANKIB1, ANKRA2, ANKRD11, ANKRD24, ANKRD54, ANKRD7, ANKRD9, ANKZF1, ANO9, AP4M1, APBB3, APEH, APLNR, APOBEC3C, APOC1, APOE, APOLD1, AQP5, AQP6, AREL1, ARHGAP1, ARHGAP20, ARHGAP22, ARHGAP27, ARHGAP9, ARL14EP, ARL17A, ARL17B, ARL3, ARL5B, ARMC6, ARMC7, ARMH1, ARMS2, ARPC2, ARTN, ARVCF, AS3MT, ASAP1, ASB16, ASCC2, ASF1B, ASH1L, ASIC1, ASPHD1, ASPNAT, ASTN2, ATCAY, ATF1, ATF4, ATF7, ATF7-NPFF, ATG9A, ATP23, ATP2A1, ATP5MC1, ATP5MC2, ATP5MJ, ATP5MK, ATRIP, ATXN2L, ATXN7, B3GAT3, B9D1, BAG5, BAIAP2L2, BCAN, BCAT2, BCL7C, BCO2, BCS1L, BDH2, BEST2, BET1L, BHLHE40, BHMT, BICRA, BIN2, BIN3, BLMH, BLOC1S3, BMI1, BORCS5, BORCS7, BPGM, BPIFC, BPTF, BRK1, BRME1, BRPF1, BSCL2, BSN, BST2, BTF3L4, BZW1, C10orf71, C11orf52, C16orf95, C17orf58, C19orf67, C1QL1, C1QTNF1, C1QTNF4, C1orf198, C1orf210, C1orf50, C22orf23, C2orf69, C2orf72, C3orf62, C5, C5orf15, C5orf34, C5orf47, C8orf58, CAB39, CAB39L, CABP7, CACNA1C, CACNB2, CACTIN, CALCOCO1, CALHM1, CALHM2, CALHM3, CALM3, CALR, CAMKV, CAPN7, CAPN9, CAPS, CARF, CASKIN2, CASTOR1, CATIP, CATSPERE, CBX1, CBX5, CBX8, CC2D1A, CC2D2A, CCAR2, CCDC116, CCDC12, CCDC134, CCDC137, CCDC157, CCDC24, CCDC30, CCDC40, CCDC43, CCDC51, CCDC6, CCDC71, CCDC82, CCDC88C, CCN3, CCNF, CCNJL, CCSAP, CCSER2, CD14, CD164L2, CD2BP2, CD46, CD82, CDC20, CDC25A, CDC42SE2, CDCA2, CDH15, CDIPT, CDK10, CDK3, CDK5RAP2, CDK5RAP3, CDK6, CDKL3, CDKN1B, CDKN2A, CDKN2C, CELA1, CELF1, CELSR1, CENPK, CENPM, CENPO, CEP120, CEP170, CEP57, CEP68, CERS5, CFAP119, CFAP141, CFAP43, CFAP57, CFAP65, CFAP68, CHEK2, CHIC2, CHID1, CHMP1A, CHRNA2, CHRNA3, CHRNA5, CHRNB4, CHST12, CHSY3, CHTF18, CIAO3, CIMAP1A, CIMIP7, CKB, CLASRP, CLCN7, CLEC16A, CLK1, CLK2, CLK3, CLP1, CLPTM1, CLTC, CMYA5, CNNM2, CNOT12, CNOT4, CNOT9, CNPY4, CNTF, CNTRL, COA7, COA8, COG6, COL14A1, COL17A1, COL4A2, COLEC10, COMMD3, COMMD3-BMI1, COPA, COPRS, COPS7B, COPS8, CORO6, COX14, COX19, COXFA4L2, CPD, CPLANE2, CPNE7, CPSF1, CPT2, CR1, CR1L, CRB3, CREB3L4, CRELD1, CRHR1, CRLF1, CRTC1, CRTC2, CRYAB, CRYBA1, CSDC2, CSF2, CSK, CSKMT, CSNK1E, CSNK1G3, CSPG5, CSRNP2, CST7, CTDSP1, CTF1, CTNNAL1, CTNND1, CTTNBP2, CWC27, CXCR1, CXCR2, CXXC4, CYB561D2, CYC1, CYP17A1, CYP20A1, CYP2D6, CYREN, CYRIA, CYRIB, CZIB, DAAM2, DACT3, DAG1, DAGLA, DALRD3, DAPK3, DAZAP2, DBF4B, DBNDD1, DCAKD, DCP1B, DCST1, DCST2, DDIAS, DDX1, DDX17, DDX39A, DDX6, DEAF1, DEF8, DEGS2, DENND4B, DEPDC5, DEPTOR, DESI1, DEXI, DHPS, DHX30, DHX32, DHX34, DIP2B, DIXDC1, DLST, DMC1, DMGDH, DMWD, DNAAF19, DNAJB7, DNAJC1, DNAJC27, DNALI1, DNASE2, DND1, DOC2A, DOCK5, DOCK9, DPH1, DPM3, DRC4, DRC8, DRG1, DSCC1, DTX4, DUS3L, DUSP16, DUSP18, DUSP8, DVL3, DYNLL2, EBI3, EBNA1BP2, ECRG4, EDN2, EDRF1, EEF1AKMT2, EEF1AKMT3, EEF1G, EEF2, EFCAB13, EFCAB5, EFEMP1, EFNA1, EFNA3, EFNA4, EFNA4-EFNA3, EFTUD2, EGFR, EHBP1, EIF2B2, EIF3L, EIF4A3, EIF4EBP3, EIF4ENIF1, EIF4G2, EIF5, ELL, ELOVL1, ELP1, ELP6, EML1, EML2, EML3, ENDOD1, ENPP6, ENTPD6, EP300, EPB41L4A, EPB41L4B, EPHA3, EPN2, ERCC6L2, ERLN, ERMAP, ESPL1, EVA1B, EVI2A, EVI2B, EVL, EXOC7, EXOC8, EXOSC4, FABP6, FADS1, FADS2, FADS3, FAF1, FAM111A, FAM117B, FAM131C, FAM133B, FAM168A, FAM171A2, FAM180B, FAM186A, FAM187A, FAM219B, FAM229B, FAM53B, FAM76B, FAM89A, FANCA, FANCC, FANCD2OS, FANK1, FARP1, FARSA, FBF1, FBLN1, FBRS, FBXL19, FBXL5, FBXL7, FBXO22, FBXO42, FBXO46, FBXO7, FBXW10, FBXW2, FBXW9, FCER2, FCF1, FCHO2, FDPS, FDXACB1, FEN1, FES, FHL5, FIP1L1, FKBP8, FKRP, FLAD1, FMNL1, FMNL3, FNBP4, FNDC3A, FNDC3B, FNIP1, FOS, FOSB, FOXA3, FOXF2, FOXJ1, FOXJ3, FOXO1, FOXP2, FRRS1L, FTCDNL1, FTL, FUT2, FUT4, FUT5, FUT9, FYN, FZD2, G6PC3, GAL3ST1, GALK1, GALR3, GATAD2B, GBA1, GCAT, GDF9, GDPD1, GDPD3, GET3, GFAP, GGA1, GGA3, GIGYF1, GINM1, GINS1, GIT1, GJC1, GKAP1, GLB1L, GLMP, GLYATL1, GLYATL2, GMNC, GMPPB, GNA12, GNA13, GNAI2, GNAT1, GNG7, GNG8, GON4L, GOSR1, GPAA1, GPATCH11, GPATCH3, GPATCH4, GPBAR1, GPC2, GPD1, GPN2, GPR146, GPR19, GPR4, GPR63, GPR84, GPT, GPX1, GRAP, GRB2, GRIA1, GRINA, GRK4, GRN, GSN, GSTCD, GSTO1, GSTO2, GSX2, GTF3C6, GTPBP1, GYS1, H1-0, H3-3B, HABP4, HARS1, HARS2, HAUS3, HAX1, HBEGF, HCN3, HDAC9, HEATR5B, HEPACAM2, HEXIM2, HIBCH, HIC1, HIGD1B, HINT1, HIRIP3, HMG20B, HMGCS1, HNRNPA1, HNRNPK, HNRNPLL, HOMER1, HOOK2, HORMAD2, HOXC4, HOXD1, HSD17B14, HSPA4, HSPB2, HTR2B, HTRA1, HTT, HYAL1, HYAL2, HYAL3, HYI, ICA1L, IDNK, IER2, IFI6, IGF2, IGFBP2, IGFBP5, IGFL4, IK, IL17RC, IL20RB, IL40, IL6ST, ILF2, INA, INAFM1, INHBE, INKA1, INO80E, INPP1, INPP5J, INSR, INTS3, INTS5, IP6K1, IP6K2, IQCH, IQGAP3, IRAG1, IRAK2, IREB2, IRF2, IRF2BP1, IRF2BP2, IRF4, ISCA2, ISYNA1, ITGA11, ITGB4, ITM2C, JADE2, JAG1, JAK1, JMY, JPH1, JPT1, JRKL, JSRP1, JTB, JUNB, KANSL1, KATNA1, KBTBD4, KCNH2, KCNN1, KCTD18, KCTD2, KCTD9, KDM2B, KDM4B, KHK, KIAA0930, KIAA1614, KIF18B, KIF22, KIF26A, KIF27, KIF6, KIF9, KLC1, KLF3, KLHDC8B, KLHL18, KLHL24, KNTC1, KPNA2, KRIT1, KRTAP5-3, KRTAP5-4, KRTAP5-5, KSR2, KTI12, KXD1, KY, L3MBTL2, LAMB2, LAMC1, LAMC2, LAMP3, LAMTOR2, LAMTOR4, LATS1, LAYN, LBHD1, LCMT1, LEAP2, LENEP, LETMD1, LGALS2, LGALSL, LIF, LIMA1, LIMK2, LMAN1L, LMF1, LMNB2, LNX1, LPAR1, LPXN, LRCH1, LRCH4, LRIG1, LRMDA, LRP11, LRP6, LRRC25, LRRC37A, LRRC37A2, LRRC37A3, LRRC46, LRRC73, LRTM2, LSM7, LSM8, LTAP1, LYRM7, LYRM9, LZTR1, MADD, MAF1, MAFF, MAGOH, MAIP1, MAL2, MAML2, MAMSTR, MAN2C1, MANSC1, MAP2K2, MAP2K5, MAP2K7, MAP3K12, MAP3K6, MAP4, MAP6D1, MAP7D1, MAPK3, MAPT, MARCHF4, MARK3, MARS1, MAST1, MAZ, MC1R, MCCC1, MCF2L2, MCHR1, MDH1, MED19, MED30, MED8, MEGF9, MEI1, MEIOC, MEIOSIN, MEIS3, MEPCE, METRN, MFSD11, MFSD12, MICALL1, MIEF1, MILR1, MISP3, MKKS, MKLN1, MLH3, MLLT1, MLLT10, MLST8, MLXIP, MNMIP1, MOB2, MON1A, MORN3, MPHOSPH9, MPI, MPL, MPND, MPPE1, MPPED2, MPV17L2, MRI1, MRPL38, MRPL48, MRPL58, MRPS7, MSL2, MST1, MST1R, MSTO1, MTA2, MTAP, MTCH2, MTFP1, MTHFD1L, MTMR14, MTMR2, MTMR3, MTRF1, MTRFR, MTX1, MTX3, MUC1, MUSK, MVB12A, MVP, MXD4, MYBPC3, MYL11, MYL4, MYO18A, MYPOP, MYRF, NAA35, NAA80, NAB1, NAGA, NANOS2, NAXE, NBAS, NBEAL1, NBEAL2, NBPF1, NCAM1, NCAN, NCEH1, NCK1, NCKAP5, NCKAP5L, NCKIPSD, NCOA1, NDUFA11, NDUFA2, NDUFAF3, NDUFB10, NDUFS3, NEBL, NECTIN2, NEFH, NEK9, NELFA, NEMP2, NEURL1, NEURL1B, NF1, NF2, NFATC2IP, NFKB1, NHLRC4, NICN1, NICOL1, NIM1K, NINL, NIPSNAP1, NKAPD1, NKX2-2, NLK, NLN, NME4, NME6, NMNAT2, NMT1, NNMT, NNT, NOP14, NOS2, NPAS1, NPC2, NPFF, NPRL2, NPRL3, NPTXR, NR1H3, NRBP2, NRDC, NRG2, NSD2, NSF, NSRP1, NSUN6, NT5C, NT5C2, NTN5, NTPCR, NUAK1, NUBP1, NUBP2, NUDC, NUFIP2, NUP160, NUP210L, NUP43, NUP85, NUPR1, OASL, OAT, OAZ1, OMG, OPA3, OR5AK2, ORMDL1, OSBP2, OSBPL9, OSGEPL1, OSM, OTOF, OTX1, OXLD1, P2RX4, P4HA2, PABPC1, PAIP1, PAPPA, PARL, PARP10, PATL1, PATZ1, PCCB, PCDHA13, PCDHGA11, PCDHGA12, PCDHGB1, PCDHGB7, PCDHGC4, PCDHGC5, PCF11, PCGF6, PCIF1, PCMT1, PDCD11, PDE3A, PDE6G, PDGFA, PDGFRA, PDXP, PEBP1, PELI1, PES1, PEX1, PFDN1, PFDN5, PGA5, PGF, PGLYRP1, PHETA2, PHF11, PHF12, PHF19, PHF5A, PHKG2, PHLDB1, PHOSPHO1, PI4KA, PICK1, PIGN, PIGV, PIH1D2, PIK3IP1, PILRA, PILRB, PIP5K1C, PIPOX, PISD, PIWIL4, PKLR, PLA2G3, PLA2G6, PLCD3, PLD1, PLEC, PLEKHA1, PLEKHG1, PLEKHM1, PLXNB1, PMM1, PMS1, PNKD, PNPO, PNPT1, POLI, POLN, POLR1C, POLR2F, POLR3H, POLR3K, POP5, PPA2, PPARGC1A, PPCDC, PPCS, PPIH, PPIL2, PPIL4, PPM1F, PPP1R16A, PPP2CA, PPP2R1B, PPP2R3A, PPP4C, PPP4R3A, PPWD1, PRCD, PRDM11, PRDM5, PRDM6, PRDX2, PRDX6, PRICKLE2, PRKAR2A, PRMT2IP, PRR14, PRR15L, PRR36, PSEN1, PSMA4, PSMD1, PSMD13, PSMD5, PSMD9, PTCH1, PTGR1, PTK2B, PTMA, PTPMT1, PTPN23, PTPRF, PTPRJ, PTPRS, PUF60, PYGB, PYGO2, QARS1, QNG1, QPCTL, QRICH1, QTMAN, RAB13, RAB1A, RAB25, RAB30, RAB37, RAB3IL1, RAD23A, RAD23B, RADIL, RAET1G, RANBP3, RANGAP1, RAPGEF6, RAPSN, RASSF1, RAVER2, RBBP6, RBM48, RBM5, RBM6, RBX1, RCBTB1, RELN, REV3L, REX1BD, RFC1, RFC5, RFPL2, RFX2, RHBDF1, RHOA, RHOBTB2, RIBC2, RIC8A, RIMKLA, RIT1, RMDN2, RMI1, RNASEH2A, RNF112, RNF113B, RNF123, RNF151, RNF157, RNF185, RNF212, RNF215, RNF220, RNF25, RNF26, RNF34, RNF4, RNF40, RNFT1, RNH1, ROM1, ROR1, RPEL1, RPF2, RPL18, RPL37A, RPP25, RPS2, RPS27, RPS6KB1, RPS6KL1, RPUSD1, RRAS, RREB1, RSL1D1, RSPO3, RSRC2, RTBDN, RTCB, RUNDC3A, RUNX2, RUSC1, RUVBL2, RXFP4, S100A13, S100A16, S100A2, SACK1E, SALL1, SAMD12, SAP25, SCAF1, SCAMP2, SCAMP3, SCAMP5, SCAP, SCFD2, SCGB1C1, SCGB1D4, SCRN2, SCT, SDCCAG8, SDF2L1, SEC14L2, SEC14L3, SEC14L6, SEC61G, SELENOH, SELENOM, SEMA3D, SEMA3F, SEPHS2, SEPTIN1, SERINC5, SERPINF1, SERPING1, SERTAD2, SETD2, SETDB2, SETMAR, SEZ6, SEZ6L2, SF3A1, SFI1, SFR1, SFXN2, SGCB, SGO2, SGSM2, SGSM3, SGTB, SH3BP1, SH3PXD2A, SH3PXD2B, SHARPIN, SHCBP1L, SHLD3, SIK2, SIRAL2, SIRT3, SIRT4, SIRT6, SIX5, SKA2, SKAP1, SKIDA1, SKOR1, SLC11A1, SLC13A3, SLC16A8, SLC16A9, SLC22A5, SLC25A17, SLC25A23, SLC25A26, SLC25A39, SLC25A41, SLC25A44, SLC27A3, SLC28A3, SLC2A1, SLC2A10, SLC2A9, SLC33A2, SLC35A4, SLC35E4, SLC35G2, SLC39A1, SLC39A13, SLC39A8, SLC3A2, SLC43A1, SLC4A9, SLC50A1, SLC5A11, SLC60A2, SLC61A1, SLC67A2, SLC68A1, SLC6A4, SLC75A1, SLC8A2, SLC9B1, SLC9C2, SLK, SLX4IP, SMAD3, SMAGP, SMARCAL1, SMARCC1, SMARCD1, SMDT1, SMG6, SMTN, SMUG1, SMURF2, SNAPIN, SNCAIP, SNIP1, SNRNP25, SNRPD2, SNU13, SNUPN, SNX11, SNX2, SNX31, SOCS1, SOX10, SOX8, SP1, SP2, SP7, SPACDR, SPAG6, SPATA18, SPATA2L, SPATA32, SPATA33, SPATC1, SPATS2, SPATS2L, SPG7, SPHK2, SPI1, SPIRE2, SPN, SPNS1, SPON2, SPOP, SPPL2C, SPRTN, SPRYD3, SRA1, SRCAP, SREBF2, SREK1IP1, SRFBP1, SRGAP3, SRP19, SRP68, SRR, SRSF2, SSBP4, SSH2, SSR2, ST13, ST3GAL3, STAG1, STAP2, STH, STK16, STK24, STK36, STMP1, STN1, STRN, STRN4, STX10, SUDS3, SUFU, SUGP2, SUMF1, SUMO2, SUPT3H, SVBP, SVEP1, SWSAP1, SYCE2, SYMPK, SYN3, SYNGR1, SYT11, SYT4, SYTL1, SZRD1, SZT2, TAB1, TAF2, TAF5, TAF5L, TAF6L, TAF7, TANGO2, TAOK2, TAOK3, TAPT1, TARBP1, TARBP2, TBC1D10A, TBC1D10B, TBC1D16, TBKBP1, TBX6, TCF25, TCF4, TCTA, TDRD9, TEF, TEKT2, TEN1, TEX44, THBS3, THBS4, THOC5, THRAP3, THUMPD3, TIE1, TIMM10, TIMM13, TJP3, TLCD3B, TLR1, TLR10, TLR6, TMA7, TMBIM1, TMBIM6, TMED10, TMED3, TMEM101, TMEM115, TMEM120B, TMEM125, TMEM140, TMEM167A, TMEM176B, TMEM179B, TMEM184A, TMEM184B, TMEM219, TMEM220, TMEM223, TMEM245, TMEM25, TMEM258, TMEM267, TMEM41B, TMEM53, TMEM59L, TMEM94, TMEM97, TMIE, TMIGD1, TMPRSS5, TMPRSS9, TMT1A, TMX2, TNFRSF11B, TNFRSF13C, TNFSF9, TNIK, TNIP2, TNRC6A, TOB2, TOMM40, TP53I13, TP53RK, TPM3, TRAF1, TRAF3IP2, TRAIP, TRAPPC13, TRAPPC6A, TREH, TREX1, TRIM23, TRIM35, TRIM47, TRIM65, TRIM8, TRIOBP, TRIR, TSACC, TSC22D4, TSPAN18, TSR1, TTBK1, TTC13, TTC24, TTC38, TTC9C, TTLL3, TTYH3, TUBB3, TUBD1, TUBE1, TUSC2, TUT1, TXNDC11, TXNDC12, TYW5, UBA52, UBA7, UBALD2, UBAP2L, UBE2B, UBE2L3, UBE2Z, UBE4A, UBL7, UBQLN1, UBQLN4, UBTD2, UBTF, UBXN1, UCP2, UFL1, UGP2, ULBP1, ULBP2, ULBP3, ULK3, UMPS, UNC119B, UNC13D, UNK, UPF1, UPK3A, UQCC3, UQCR10, UQCR11, UQCRQ, URB2, UROS, USP19, USP32, USP34, USP36, USP37, USP46, UTP15, UVSSA, VCAN, VDAC1, VHLL, VIL1, VMAC, VMP1, VPS54, VPS9D1, VRTN, VSIG10, VTN, WBP1L, WBP2, WBP2NL, WDPCP, WDR12, WDR55, WDR6, WDR74, WDR75, WDR91, WDR97, WFIKKN1, WNT3, WNT7A, WNT9B, WSB2, XPNPEP3, XPO6, XRCC3, XRCC4, XRCC6, YBX1, YDJC, YJU2, YJU2B, YPEL3, YWHAH, YY1, ZACN, ZAP70, ZBED11, ZBED8, ZBTB16, ZBTB18, ZBTB35, ZBTB7A, ZC2HC1C, ZC3H12D, ZC3H3, ZC3H7B, ZCCHC10, ZCWPW1, ZDHHC18, ZDHHC5, ZFP91, ZFYVE21, ZFYVE28, ZG16, ZKSCAN2, ZMAT2, ZMAT5, ZMYND10, ZMYND12, ZNF142, ZNF20, ZNF276, ZNF318, ZNF334, ZNF358, ZNF439, ZNF474, ZNF48, ZNF483, ZNF491, ZNF503, ZNF518B, ZNF589, ZNF605, ZNF623, ZNF625, ZNF629, ZNF646, ZNF668, ZNF688, ZNF69, ZNF691, ZNF700, ZNF707, ZNF763, ZNF77, ZNF771, ZNF778, ZNF785, ZNF789, ZSCAN21, ZYG11B
